Paper: PMC10259005
Source: Rummagene, which extracts columns of genes from supplementary tables. Genes are given as human symbols even where the study used another organism, and not in the table's order.

Column: 12935_2023_Article_2956.nxml--Gene_name
Caption: as dysregulated proteins or genes in head and neck squamous cell carcinoma (HNSCC) (Fig. **1**)  List of 37 differentially expressed genes in OSCC via comparison of the OSCC-OncoScan and OSCC-TCGA-DEG datasetsCSMD1DOCK3FHITKAT2BLPLMITFNAT2PPARGROBO2SCARA5SLC7A2THRBATP6V1C1CSMD3E2F1EIF5A2EXT1FANCCFANCGGLI3HECW1HIF1AIGFBP1IGFBP3INHBALEPREL1MFI2PAX5PCNAPLECPRKDCRCOR2RECQL4ROR2SOX12TFRCTP63
Genes (37): ATP6V1C1 CSMD1 CSMD3 DOCK3 E2F1 EIF5A2 EXT1 FANCC FANCG FHIT GLI3 HECW1 HIF1A IGFBP1 IGFBP3 INHBA KAT2B LPL MELTF MITF NAT2 P3H2 PAX5 PCNA PLEC PPARG PRKDC RCOR2 RECQL4 ROBO2 ROR2 SCARA5 SLC7A2 SOX12 TFRC THRB TP63
